Source: Rummagene, which extracts columns of genes from supplementary tables. Genes are given as human symbols even where the study used another organism, and not in the table's order.

Genes (9): SP1 SP7 SP5 SP9 SP6 SP2 SP4 SP3 SP8
Column: v1.xml-Table_1-Nameb

Paper: PMC3918212
